Paper: PMC11126580 (part 1 of 4)
Source: Rummagene, which extracts columns of genes from supplementary tables. Genes are given as human symbols even where the study used another organism, and not in the table's order.

Column: 41467_2024_48724_MOESM1_ESM.pdf-0-Unnamed_0
Genes (7): CDC6, FOXM1, MYBL2, NEK2, SIN3A, SIN3B, TCEAL1

Column: 41467_2024_48724_MOESM1_ESM.pdf-2-HCT116_PLK1
Genes (9): ARRDC4, BUB1, CCN2, CDC25C, FOXM1, NEK2, ORC1, UBE2C, ZNF367

Column: 41467_2024_48724_MOESM6_ESM.xlsx-Sheet1-Supplementary_Table_3
Genes (108): ASF1B, ATAD2, BARD1, BLM, BRCA1, BRIP1, CCDC14, CDC25A, CDC6, CDC7, CDCA5, CDCA7, CDKN1C, CDT1, CEMIP2, CENPM, CENPQ, CENPU, CEP295, CHAF1A, CHAF1B, CHEK1, CHST6, CLSPN, CRIP2, DCLRE1B, DDIAS, DDX11, DHFR, DNA2, DSCC1, DSN1, DTL, DUT, E2F1, E2F2, E2F7, E2F8, ESCO2, EXO1, FAM111B, FANCG, FANCI, FEN1, FIGNL1, FSBP, GABRQ, GINS2, GINS3, GJB4, GMNN, GRHL3, H2BC11, HCN3, HELLS, KNTC1, LRP10, MASTL, MCM10, MCM2, MCM3, MCM4, MCM5, MCM6, MCM7, MCM8, MYB, NDRG4, NUP43, ORC1, PASK, PBX3, PCLAF, PKMYT1, POLA2, POLE, POLE2, PRIM2, PSMC3IP, RAD18, RAD51, RAD51AP1, RAD54B, RAD54L, RBL1, RCCD1, RECQL4, RFC2, RFC3, RFC4, RPA3, RRAD, RRM2, SHMT1, TCF19, TEDC2, TLR3, TMEM143, TOPBP1, TYMS, UBE2T, UHRF1, UNG, WDHD1, XRCC2, ZGRF1, ZNF367, ZWINT

Column: 41467_2024_48724_MOESM6_ESM.xlsx-Sheet1-Unnamed_1
Genes (132): ANLN, APOBEC3B, ARHGAP11A, ARHGAP11B, ARHGEF39, ASPM, AURKA, AURKB, BIRC5, BORA, BUB1, BUB1B, CCNA2, CCNB1, CCNB2, CCNF, CDC20, CDC25C, CDCA2, CDCA3, CDCA8, CDK1, CDKN3, CENPA, CENPE, CENPF, CENPL, CEP135, CEP55, CIP2A, CIT, CKAP2L, CKS1B, CKS2, DBF4, DBF4B, DEPDC1, DEPDC1B, DLGAP5, DNMT3B, DTYMK, ECT2, ESPL1, FANCD2, FBXO5, FOXM1, G2E3, GAS2L3, GPSM2, GTSE1, HJURP, HMGB2, HMMR, INCENP, IQGAP3, ITGB3BP, KIF11, KIF14, KIF15, KIF18A, KIF18B, KIF20A, KIF20B, KIF22, KIF23, KIF2C, KIF4A, KIFC1, KNL1, KNSTRN, LIN9, MAD2L1, MELK, MKI67, MND1, NCAPD3, NCAPG, NCAPH, NDC80, NEIL3, NEK2, NET1, NMU, NSD2, NUF2, NUP37, NUSAP1, OIP5, P2RY2, PBK, PIF1, PIMREG, PLK1, PLK4, POLQ, PRC1, PSRC1, PTTG1, PTTG2, RACGAP1, REXO5, RHNO1, RUMY1, RUMY2, RUMY4, SACK1D, SGO1, SGO2, SHCBP1, SKA1, SMC4, SNN, SPAG5, SPC25, SPDL1, STIL, TACC3, TICRR, TIMELESS, TOP2A, TPX2, TRAIP, TRIP13, TROAP, TTF2, TTK, TUBD1, UBE2C, VRK1, WDR62, WEE1, ZWILCH

Column: 41467_2024_48724_MOESM7_ESM.xlsx-SIN3B_p_0_05-ensembl_no_ver
Genes (2075): AAAS, AACS, AASDHPPT, AASS, ABCA12, ABCA7, ABCC2, ABCC3, ABCD1, ABCE1, ABCG2, ABHD17C, ABLIM3, ABT1, ABTB3, ACACA, ACADVL, ACAT1, ACAT2, ACER2, ACO2, ACOX1, ACSF2, ACSF3, ACSL4, ACSL5, ACTB, ACTG1, ACTN4, ADAM11, ADAM15, ADAM19, ADCY1, ADCY3, ADCY9, ADGRA3, ADGRE2, ADGRF1, ADGRG1, ADGRG6, ADIPOR1, ADNP, ADPRS, ADSS2, AGBL5, AGFG1, AGFG2, AGO1, AGO2, AGPAT3, AGPAT4, AGRN, AGTPBP1, AHNAK, AJUBA, AK3, AKAP12, AKAP3, AKAP8, AKR1B10, ALDH18A1, ALDH1A3, ALDH1L1, ALDH3A2, ALDH3B1, ALDH4A1, ALDH7A1, ALDOA, ALDOC, ALK, ALKBH3, ALOXE3, AMD1, AMDHD2, AMOT, AMOTL1, AMOTL2, ANAPC13, ANAPC2, ANGPTL4, ANK1, ANKRD11, ANKRD24, ANKRD27, ANKRD29, ANKRD33B, ANKRD52, ANKS1A, ANKZF1, ANO1, ANO9, ANP32E, ANXA10, ANXA5, AOPEP, AP1M1, AP1S1, AP2A2, AP3M2, AP3S1, AP5Z1, APEX1, APEX2, APH1A, APLP1, APLP2, ARB2A, ARC, AREG, AREL1, ARF3, ARF6, ARFGAP1, ARFGAP2, ARFGEF2, ARFGEF3, ARFRP1, ARHGAP18, ARHGAP26, ARHGAP42, ARHGAP5, ARHGEF19, ARHGEF2, ARHGEF4, ARID5B, ARK2C, ARL4C, ARL4D, ARL8B, ARLN, ARMH1, ARNT2, ARRDC4, ASB6, ASMTL, ASPH, ASPSCR1, ASTN2, ATF5, ATF6, ATF7IP2, ATG12, ATG13, ATG14, ATG16L2, ATG4D, ATG7, ATIC, ATL3, ATOSB, ATOX1, ATP11A, ATP11C, ATP13A1, ATP13A3, ATP1A3, ATP1B1, ATP1B3, ATP2B1, ATP2B4, ATP6V0A2, ATP6V0D1, ATP6V1C1, ATP6V1D, ATP6V1E1, ATP6V1G1, ATP9A, ATXN1, ATXN1L, ATXN7L1, AURKAIP1, AVPI1, AXL, B3GALT5, B3GNT2, B4GALT1, B4GALT7, BAIAP2L1, BANK1, BAP1, BAX, BAZ1A, BBS2, BBS4, BCAM, BCAR3, BCAS3, BCKDK, BCL11A, BCL9L, BDNF, BECN1, BHLHE40, BICDL2, BLOC1S1, BLOC1S4, BLOC1S6, BMP1, BMP4, BNIP3, BNIP3L, BOD1L1, BORCS8, BRI3, BRI3BP, BRPF1, BRSK1, BSDC1, BTD, BTG1, C12orf75, C14orf132, C18orf21, C19orf53, C1orf116, C2CD3, C5orf24, C6orf141, C8orf33, CACHD1, CACNA1A, CACNB3, CALCOCO1, CALHM2, CALM1, CALU, CAMK2D, CAMLG, CAND1, CANT1, CANX, CAPN6, CARMIL2, CASK, CASP10, CASP2, CASP4, CAV1, CAV2, CBFB, CBL, CBX3, CBX5, CBX6, CCDC138, CCDC14, CCDC149, CCDC187, CCDC50, CCDC51, CCDC59, CCDC97, CCDC9B, CCN1, CCN3, CCNB1IP1, CCND1, CCND3, CCNG1, CCNG2, CD164, CD24, CD2AP, CD320, CD33, CD44, CD47, CD55, CD59, CD83, CD9, CD99, CDC23, CDC37, CDC42EP4, CDHR3, CDIN1, CDK11B, CDK5R1, CDK5RAP3, CDK6, CDKAL1, CDKN2A, CDKN2B, CDR2, CDS1, CDV3, CEACAM1, CEBPG, CEBPZ, CEMIP, CEMIP2, CENPF, CEP170, CEP170B, CEP78, CERS2, CES3, CFAP74, CGGBP1, CGN, CHCHD2, CHD1L, CHD3, CHD7, CHD9, CHML, CHMP2B, CHMP5, CHRNB1, CHST2, CHST6, CIAO3, CIC, CILP2, CKAP2, CKAP4, CKAP5, CKM, CLCN4, CLCN7, CLDN4, CLDN7, CLDND1, CLIC4, CLIP1, CLIP2, CLIP4, CLPP, CLTC, CMTR1, CMYA5, CNKSR1, CNNM2, CNTD1, CNTN1, CNTNAP3, COASY, COG1, COG4, COIL, COL6A1, COL9A3, COMMD2, COMMD4, COMMD9, COPS7B, COQ4, COQ8A, CORO1B, CORO2B, COTL1, COXFA4, CPEB2, CPEB4, CPLX1, CPM, CPNE3, CPOX, CPS1, CPSF1, CPSF7, CPT1A, CRABP2, CRADD, CRAMP1, CREB3L2, CREBBP, CREBL2, CRIM1, CRLF1, CRY2, CRYBG1, CSE1L, CSGALNACT2, CSNK1G3, CSPG4, CSRP2, CSTA, CTNNB1, CTNND1, CTSA, CTSB, CTSC, CTSD, CTTN, CTTNBP2, CTXN1, CUEDC1, CUL4B, CUL9, CWF19L1, CXCL8, CXXC1, CYB5B, CYCS, CYFIP1, CYP11B1, CYP24A1, CYP27B1, CYP2S1, CYP4F11, CYP4F3, CYRIA, CYRIB, CYSRT1, DAPK1, DARS1, DBF4, DBP, DBT, DCAF13, DCAF7, DCBLD1, DCLK1, DCST2, DCUN1D3, DDA1, DDAH1, DDB2, DDIT4, DDIT4L, DDN, DDT, DDTL, DDX10, DDX18, DDX28, DDX3X, DDX41, DDX46, DDX49, DDX50, DDX56, DEF8, DEGS1, DENND2D, DENND5B, DEPDC1, DEPP1, DESI2, DGAT1, DGKA, DGKH, DGLUCY, DHCR24, DHCR7, DHDDS, DHRS1, DHRS3, DHX16, DHX30, DHX38, DIAPH2, DIP2A, DKK1, DLG4, DMWD, DNAH14, DNAI3, DNAJB12, DNAJB6, DNAJC10, DNAJC13, DNAJC3, DNAJC8, DNER, DNMT3A, DNMT3B, DNTTIP2, DOCK3, DOCK8, DOK3, DPP8, DPP9, DPY19L3, DPYSL2, DPYSL3, DRAXIN, DSC3, DSP, DTX2, DTX3L, DUS1L, DUSP10, DUSP4, DUSP6, DVL2, DVL3, DYNLL1, DYNLL2, DYRK2, DZANK1, E2F4, EBI3, ECT2, EDC4, EEIG1, EFHD2, EFTUD2, EGLN3, EGR1, EGR3, EHD1, EHD2, EHD4, EHF, EID1, EID2B, EIF1AD, EIF2AK2, EIF2B1, EIF2D, EIF3E, EIF3F, EIF3G, EIF3K, EIF4A2, EIF4A3, EIF4E, EIF4E3, EIF6, ELAPOR1, ELF3, ELFN2, ELOB, ELOVL5, ELP5, EMB, EMC1, EMC3, EMC4, EME2, EMILIN2, EML4, EMP1, EMP3, ENAH, ENO2, ENPEP, ENTPD7, EP400, EPB41L1, EPB41L2, EPB41L5, EPG5, EPHA4, EPHB2, EPHB3, EPHB4, EPRS1, EPS8, EPS8L2, ERAL1, ERAP1, EREG, ERO1A, ERRFI1, ERV3-1, ERVMER34-1, ESCO1, ESD, ETFA, ETS2, ETV1, EVA1C, EXOC7, EXT1, EXTL2, EZR, F2R, F2RL1, F3, F5, FA2H, FADS1, FAHD1, FAHD2A, FAM110C, FAM111A, FAM120AOS, FAM135A, FAM162A, FAM169A, FAM20B, FAM241A, FAM32A, FARSB, FASN, FASTK, FASTKD2, FASTKD3, FAT2, FBXL18, FBXL20, FBXO32, FBXO44, FBXW2, FBXW9, FCF1, FDFT1, FECH, FEM1A, FEM1C, FERMT1, FGD6, FGFR2, FGFR3, FGFR4, FGFRL1, FHAD1, FHL1, FHL2, FKBP5, FLNB, FLVCR1, FLYWCH1, FN1, FN3KRP, FNBP1, FOS, FOSB, FOXA1, FOXC1, FOXK1, FOXN2, FOXO1, FOXO6, FRMD8, FRRS1, FSD1, FSTL3, FTO, FUCA1, FXR1, FXYD3, FYN, FYTTD1, FZD3, G2E3, G3BP1, G3BP2, G6PD, GABARAPL1, GABRD, GABRE, GADD45B, GAL, GALNT10, GALNT13, GAN, GANC, GAPDH, GAREM1, GARIN5A, GARNL3, GAS7, GATB, GATC, GBA1, GCA, GCLC, GCN1, GDA, GDF15, GDI1, GDI2, GDPD5, GET3, GFPT1, GFPT2, GFY, GGT5, GID4, GIGYF1, GJB2, GLIS3, GLMP, GLO1, GLS, GLUD1, GLUL, GM2A, GMPS, GNA13, GNAI2, GNAL, GNAQ, GNAS, GNAZ, GNL3, GNPTG, GNS, GOLGA3, GOLGA8B, GOLGB1, GOLM1, GOSR1, GOT2, GPAA1, GPALPP1, GPATCH3, GPC4, GPI, GPN1, GPN2, GPR107, GPR173, GPR3, GPR63, GPRC5B, GPX8, GRAMD1B, GRAMD4, GRHL2, GRHL3, GRIN2C, GRIPAP1, GRN, GRPEL1, GRSF1, GSDMB, GTF2F1, GTF2F2, GTF2H3, GTF3A, GTF3C2, GTF3C5, GUCD1, GYG1, H1-10, H1-2, H2AZ1, H2AZ2, H2BC11, HACD3, HADH, HAS3, HBA1, HBA2, HBB, HBE1, HCFC1, HDAC4, HDAC7, HELLS, HEMK1, HEXA, HGS, HIF1AN, HINFP, HINT1, HIVEP3, HK1, HK2, HKDC1, HLTF, HMCN2, HMGA1, HMGA2, HMGXB4, HNRNPA1L3, HOGA1, HOXA3, HOXA9, HOXB3, HOXB4, HOXB5, HOXB6, HOXB7, HOXC13, HPCAL4, HPRT1, HPS6, HR, HRNR, HS3ST1, HSBP1, HSD17B10, HSD17B11, HSD17B12, HSP90AA1, HSP90AB1, HSP90B1, HSPA12A, HSPA13, HSPA5, HSPA8, HSPD1, HSPG2, HTT, HYCC2, IDH3B, IFFO2, IFI6, IFIT1, IFIT2, IFIT3, IFT54, IGBP1, IGF2, IGF2BP3, IGF2R, IGFBP2, IGFBP3, IGFBP6, IK, IKZF2, IL15, IL18, IL1RAP, IL27RA, IL7, IMMT, IMP4, IMPA1, IMPDH2, INAVA, INPP4A, INPP4B, INPP5F, INTS1, INTS11, INTS13, INTS6L, IPMK, IPO11, IPO5, IRF2BPL, IRS2, ISCU, ITCH, ITGA2, ITGB1, ITGB4, ITGB5, ITGB8, ITM2B, ITM2C, ITPR3, ITPRID2, ITPRIPL1, ITPRIPL2, IVNS1ABP, JARID2, JPH1, JRK, JUNB, KAT7, KAZN, KCMF1, KCNC4, KCNH3, KCNK1, KCNQ2, KCTD10, KCTD12, KCTD4, KCTD5, KDELR2, KDELR3, KDM1A, KDM3A, KDM5A, KIAA0040, KIAA1217, KIAA1614, KIAA2013, KIF26A, KIF3C, KIF5A, KIFBP, KIFC3, KITLG, KLC2, KLF10, KLF12, KLF5, KLF6, KLF9, KLHDC4, KLHL13, KLHL7, KLK6, KLRC4, KNOP1, KPNA2, KPNA3, KPNA6, KPNB1, KRR1, KRT80, KRT81, KSR2, KTN1, KXD1, L1CAM, LAD1, LAMA3, LAMA4, LAMA5, LAMB1, LAMB2, LAMB3, LAMC1, LAMP1, LAMP3, LANCL1, LANCL2, LAPTM4B, LASP1, LBR, LCE1C, LCE1E, LCMT2, LDHA, LDHB, LDLRAD3, LEPROT, LFNG, LGALS1, LGALS3, LGALS7, LGALSL, LGR4, LIMK2, LIN52, LINGO1, LIPG, LMAN1, LMO4, LNPK, LONP1, LONRF2, LOXL2, LOXL4, LPAR3, LPCAT4, LPIN3, LPP, LRIG3, LRP12, LRP6, LRP8, LRRC14, LRRC46, LRRC47, LRRC57, LRRC8C, LRRFIP1, LTB4R, LTBP1, LTBP2, LUC7L3, LUZP1, LYN, LYPD6, LYPD6B, M6PR, MACC1, MACF1, MACO1, MADD, MAGEA3, MAGOH, MAGOHB, MAL2, MALL, MAMDC2, MAML2, MAML3, MAMLD1, MAN1A1, MAN2A1, MAN2B1, MANF, MAOB, MAP1B, MAP1LC3B, MAP1LC3B2, MAP2, MAP2K5, MAP3K10, MAP3K11, MAP3K14, MAP3K20, MAP3K5, MAPDA, MAPK13, MAPK6, MAPKAPK5, MAPRE1, MARCKSL1, MARVELD1, MAT1A, MAT2A, MAT2B, MBNL1, MBNL2, MBNL3, MCF2L, MCFD2, MCM3, MCM4, MCMBP, MCOLN1, MDGA1, MDK, MDM2, MDM4, ME2, MED15, MED20, MED24, MED25, MED6, MEF2C, MEF2D, MEGF8, MEIS2, MERTK, METTL22, METTL3, MEX3A, MEX3C, MFAP2, MFN1, MFN2, MFSD2A, MFSD6, MGA, MGAT5, MGST1, MICALL1, MID1, MID1IP1, MIDEAS, MIDN, MINK1, MIOS, MIS12, MISP, MKX, MLLT3, MMP14, MOB3B, MOCS3, MORC4, MORN1, MPP7, MPRIP, MRC2, MRFAP1L2, MRPL10, MRPL11, MRPL38, MRPL39, MRPL50, MRPL51, MRPL55, MRPL9, MRPS18A, MRPS23, MRPS34, MRPS6, MSANTD4, MSH6, MSI1, MSI2, MSLN, MSRB3, MSX1, MSX2, MTAP, MTARC1, MTERF3, MTG2, MTHFD2, MTMR2, MTNAP1, MTOR, MTRR, MTUS1, MUC2, MUL1, MXD1, MXRA7, MYCBP, MYEOV, MYH15, MYO10, MYO18A, MYO1B, MYPOP, MYRF, N4BP2, NAA15, NAB1, NABP2, NAGPA, NAP1L1, NATD1, NAV1, NAV3, NBR1, NCAPD3, NCBP1, NCDN, NCSTN, NDRG1, NDUFA10, NDUFV1, NEBL, NECAP2, NECTIN1, NECTIN3, NECTIN4, NEDD1, NEK6, NELFE, NEMP2, NET1, NEURL4, NF2, NFIB, NFKBIA, NFXL1, NGDN, NGFR, NHS, NIBAN2, NIPAL3, NIPSNAP3A, NIT2, NKAIN1, NKIRAS2, NKX1-2, NLE1, NLGN2, NLRX1, NMD3, NME4, NMT2, NOC2L, NOC3L, NOL8, NOL9, NOVA2, NPC2, NPIPB5, NPLOC4, NPM1, NPM2, NPW, NQO1, NR1D1, NR1D2, NR1H2, NR2F2, NR5A2, NR6A1, NRBP1, NREP, NRIP1, NRP2, NT5DC2, NTAQ1, NTN1, NUAK2, NUBP2, NUCB1, NUCB2, NUCKS1, NUDCD1, NUMA1, NUP155, NUP210, NUP214, NUP58, NUPR1, NXPE3, NYAP1, OAS3, OAT, OCEL1, ODAD2, OGT, OLFM2, ONECUT2, ONECUT3, OPHN1, OR10H1, OR51B4, OR51B5, OR51I2, OR51M1, OR52D1, ORMDL3, OSBPL1A, OSBPL6, OSBPL7, OSGIN1, OSTC, OTUD6B, OXCT1, OXSR1, P2RY6, P3H1, P4HA1, PABPC1, PABPC3, PACS1, PAG1, PAICS, PALB2, PALMD, PALS1, PALS2, PAM, PARG, PARM1, PARP1, PARP12, PARP14, PARP8, PARP9, PBX1, PBXIP1, PCDH7, PCDHGA10, PCM1, PCNA, PCSK7, PCYT2, PDE2A, PDE3A, PDE3B, PDE4B, PDE4D, PDE9A, PDGFA, PDGFC, PDIA3, PDIA4, PDIA6, PDK1, PDK3, PDLIM5, PDZD8, PEBP1, PEDS1, PEF1, PEPD, PER1, PFDN1, PFDN5, PFKFB2, PGF, PGK1, PGM1, PGM3, PGRMC1, PGS1, PHAF1, PHAX, PHF10, PHF5A, PHF6, PHLDA1, PHLDB2, PHLPP2, PHTF2, PI4K2A, PIAS2, PIDD1, PIGL, PIK3C3, PIK3R1, PIK3R3, PIK3R4, PIM1, PIP4K2C, PITPNC1, PJA2, PKD1L2, PKIB, PKN2, PLAGL1, PLAT, PLAUR, PLB1, PLCB4, PLCL2, PLD1, PLEKHA4, PLEKHG1, PLEKHG2, PLEKHG4, PLK2, PLOD2, PLP2, PLPPR2, PLS3, PLSCR1, PLSCR4, PLXNA1, PLXNA2, PLXNB1, PLXNB3, PML, PMS1, PNPLA2, PNPO, POFUT4, POLDIP2, POLL, POLR1B, POLR1E, POLR2B, POLR2J, POLR3A, POLR3F, POLR3G, POM121, POP1, POP4, POTEE, PPA1, PPARA, PPARG, PPAT, PPIB, PPIE, PPIF, PPIP5K2, PPL, PPME1, PPP1R15A, PPP1R1C, PPP1R37, PPP1R3B, PPP2R2A, PPP2R3A, PPP2R5B, PPP3CA, PPP4C, PPRC1, PPT1, PRDM1, PRDX2, PRDX5, PRELID3B, PREPL, PRF1, PRKAA2, PRKAB1, PRKACB, PRKAG2, PRKCA, PRKCI, PRKCZ, PROM1, PROSER2, PRPF6, PRR36, PRRC1, PRRG2, PRSS22, PRSS23, PRSS3, PRSS8, PSAT1, PSMB4, PSMB7, PSMD13, PSME3, PSME4, PSMG1, PTAR1, PTDSS1, PTGS2, PTK2, PTK7, PTMA, PTP4A1, PTPA, PTPN1, PTPN12, PTPN13, PTPN14, PTPRF, PTPRG, PTPRM, PTPRS, PUM3, PWWP3B, PXDN, PXN, PYGB, QRICH1, R3HDM1, RAB17, RAB3A, RAB3B, RAB3D, RAB40C, RAB5B, RAB6A, RABAC1, RABEP1, RABGGTB, RAC3, RAD21, RAD23B, RAD54L, RAE1, RALGAPA2, RAN, RANBP9, RAP2A, RAP2B, RARG, RARS1, RASAL2, RASD2, RASSF2, RBBP5, RBM19, RBM22, RBM33, RBM42, RBM43, RBM48, RBMS2, RBMXL1, RBP1, RBPMS2, RCE1, RCN2, RDH10, RDH11, RECQL5, REEP3, REPIN1, RET, RETREG2, REXO1, RFC3, RFK, RFLNB, RFX2, RFX7, RGL3, RGS12, RGS2, RHOA, RHOBTB3, RHOD, RIF1, RIMKLA, RINL, RIOX2, RIPK2, RIPOR3, RND3, RNF123, RNF125, RNF13, RNF141, RNF152, RNF167, RNF185, RNF2, RNF213, RNF26, RNF43, RNF44, ROR1, RORC, RPE65, RPGRIP1L, RPL12, RPL13A, RPN2, RPRD1A, RPRD1B, RPS24, RPS29, RPS6KA1, RPS6KB2, RPSA, RPTOR, RRAS, RRM1, RRP15, RRP36, RSBN1L, RTF2, RTL9, RTTN, RUNX1, RUVBL2, RYK, S100A10, S100A11, S100A14, S100A4, S100A5, SACK1F, SACS, SAMD4A, SAMD5, SAP30BP, SAPCD2, SAR1B, SART3, SAT1, SATB1, SCAMP1, SCARB1, SCARB2, SCD, SCN3B, SCNN1A, SCRN1, SCYL2, SDC4, SDCBP, SDCBP2, SDHC, SDSL, SEC13, SEC23A, SEC23B, SEC24D, SEMA3A, SEMA3B, SEMA3C, SEMA6A, SENP2, SENP5, SEPTIN10, SEPTIN11, SEPTIN3, SEPTIN6, SEPTIN7, SERBP1, SERINC2, SERINC3, SERINC5, SERP1, SERPINB5, SERPINE1, SERPINE2, SERPINH1, SERTAD2, SESN3, SESTD1, SETD7, SF3A1, SF3A3, SF3B2, SFSWAP, SFT2D2, SFXN1, SGCB, SH2B1, SH2B3, SH3BGRL2, SH3BP4, SH3BP5L, SH3PXD2B, SHC1, SHMT2, SHTN1, SIAE, SIAH2, SIDT2, SIN3B, SIPA1L1, SIPA1L2, SIPA1L3, SIRT2, SIRT3, SIRT7, SKAP1, SKAP2, SLC12A6, SLC12A9, SLC16A1, SLC16A7, SLC16A9, SLC17A9, SLC1A1, SLC1A3, SLC1A5, SLC20A1, SLC24A1, SLC25A12, SLC25A16, SLC25A20, SLC25A32, SLC25A36, SLC25A37, SLC26A2, SLC2A1, SLC2A12, SLC2A13, SLC35A3, SLC35B1, SLC35E1, SLC35E4, SLC35F2, SLC35F6, SLC36A1, SLC36A4, SLC37A1, SLC37A2, SLC38A1, SLC38A2, SLC38A5, SLC38A7, SLC39A10, SLC39A6, SLC45A1, SLC46A1, SLC48A1, SLC4A11, SLC4A1AP, SLC4A7, SLC52A2, SLC5A3, SLC61A1, SLC6A9, SLC7A1, SLC7A11, SLC7A5, SLC9A2, SLCO3A1, SMAD2, SMAD3, SMARCA2, SMARCAL1, SMARCC1, SMC5, SMCR8, SMG6, SMG8, SMIM30, SMIM5, SMPD4, SMS, SMTN, SMU1, SMURF2, SNAP47, SNCG, SNF8, SNRNP200, SNRNP48, SNRNP70, SNRPC, SNTB1, SNX1, SNX10, SNX3, SOBP, SOCS2, SOCS4, SOCS6, SORCS2, SORL1, SOWAHC, SOX4, SOX8, SP1, SP100, SPARC, SPATA13, SPATS2, SPATS2L, SPCS3, SPDYE1, SPEF2, SPEG, SPG21, SPG7, SPOCD1, SPOCK3, SPRY4, SPTLC1, SPTLC2, SPTSSB, SQLE, SREBF1, SRF, SRI, SRM, SRPK1, SRSF10, SSR2, SSR3, SSTR2, SSU72, ST3GAL1, ST6GAL1, ST6GALNAC4, ST6GALNAC5, STAM, STAMBP, STAT2, STAT3, STC2, STIM2, STING1, STK10, STK17A, STK38L, STK39, STMN1, STOM, STT3A, STT3B, STX16, STX2, STX3, STXBP4, STXBP6, STYXL1, SUB1, SULT1A1, SUMF1, SUPT4H1, SUPT7L, SUPV3L1, SURF4, SUSD2, SYBU, SYNE2, SYNE3, SYNPO, SYPL1, SYPL2, SYT1, SYT7, SYTL2, TACC1, TACO1, TAF10, TAF11, TAF1D, TANGO2, TANK, TAPT1, TARBP1, TARDBP, TARS1, TASOR2, TBC1D10A, TBC1D16, TBC1D17, TBC1D19, TBC1D2, TBC1D22B, TBC1D32, TBC1D5, TBCEL, TBCK, TBL3, TBX18, TBX3, TCF3, TCF7, TCF7L1, TCOF1, TCP1, TEAD1, TEF, TENM3, TERF2, TES, TEX19, TFAP2A, TFDP2, TFRC, TGFB1, TGFB1I1, TGFBR2, TGFBR3, TGM2, THAP12, THBS1, THRB, TIAM1, TIMP1, TJAP1, TK2, TKT, TLR3, TMA16, TMED10, TMED7, TMEM106C, TMEM123, TMEM131L, TMEM132B, TMEM158, TMEM184C, TMEM200A, TMEM200B, TMEM203, TMEM222, TMEM245, TMEM248, TMEM33, TMEM38B, TMEM41A, TMEM45A, TMEM52, TMEM59L, TMEM64, TMEM65, TMEM81, TMEM97, TMOD3, TMSB10, TMT1A, TMTC1, TMTC3, TMX1, TMX4, TNFAIP1, TNFAIP2, TNFRSF10C, TNFSF4, TNFSF9, TNIK, TNKS, TNNT1, TNS2, TNS3, TNS4, TOM1L2, TOMM20, TOMM22, TOX4, TP53I11, TP53INP1, TPD52, TPD52L2, TPM1, TPM4, TPP1, TPRG1L, TPRN, TRAF3, TRAF5, TRAK1, TRAM2, TRERF1, TRIB2, TRIM24, TRIM29, TRIM3, TRIM36, TRIM38, TRIM44, TRIM5, TRIM56, TRIML2, TRIR, TRMT1, TRMT2A, TRMT44, TRMT61B, TRNP1, TRRAP, TRUB2, TSC2, TSC22D4, TSG101, TSLIG3A, TSN, TSPAN1, TSPAN13, TSPAN14, TSPAN18, TSPAN3, TSPAN6, TTC31, TTC7A, TTL, TTLL3, TTLL5, TUBA1A, TUBA1C, TUBB4A, TUBB6, TUBGCP2, TUBGCP6, TUFM, TUSC2, TXNDC17, UACA, UBA6, UBALD2, UBAP2L, UBE2C, UBE2D1, UBE2D2, UBE2E1, UBE2G1, UBE2H, UBE2J1, UBE3B, UBR1, UBR5, UBXN1, UBXN11, UBXN4, UCP2, UGDH, UGGT1, UGGT2, UGP2, UGT8, UHMK1, ULK1, ULK2, UMPS, UNC13A, UNK, UQCC4, URB1, URI1, USO1, USP10, USP11, USP19, USP40, USP46, USP49, UST, UTP23, UTP4, VAC14, VAMP3, VAMP8, VARS1, VCAN, VCF1, VCL, VEGFA, VEZF1, VIRMA, VKORC1L1, VMA12, VMP1, VPS11, VPS13B, VPS25, VPS33A, VPS33B, VPS4B, VPS50, VSIR, VSNL1, VTA1, VTI1A, WARS1, WASHC2A, WASHC2C, WASHC5, WBP2, WDCP, WDR11, WDR24, WDR3, WDR37, WDR45, WDR91, WDTC1, WLS, WNK4, WNT7A, WNT7B, WRAP53, WSB1, WWC1, WWC3, WWTR1, XAB2, XBP1, XPNPEP3, XPR1, XYLT1, YBX1, YEATS2, YIPF4, YIPF6, YLPM1, YPEL5, YWHAQ, YY1AP1, ZBED2, ZBED5, ZBTB18, ZBTB20, ZBTB21, ZBTB25, ZBTB33, ZBTB38, ZBTB5, ZBTB7B, ZC3H12C, ZC3H3, ZC3HAV1, ZC3HC1, ZCCHC4, ZDHHC13, ZDHHC14, ZDHHC16, ZDHHC3, ZER1, ZFAND1, ZFHX2, ZFP14, ZFYVE1, ZFYVE26, ZIC2, ZMAT2, ZMIZ1, ZNF121, ZNF124, ZNF146, ZNF169, ZNF197, ZNF254, ZNF26, ZNF280C, ZNF282, ZNF304, ZNF33B, ZNF385A, ZNF385B, ZNF397, ZNF408, ZNF416, ZNF423, ZNF431, ZNF451, ZNF468, ZNF469, ZNF503, ZNF516, ZNF518B, ZNF525, ZNF532, ZNF562, ZNF577, ZNF581, ZNF586, ZNF587, ZNF608, ZNF646, ZNF704, ZNF711, ZNF714, ZNF804A, ZNF830, ZNF92, ZNRD2, ZSCAN25, ZSCAN31, ZSWIM8
